Paper: PMC11185487
Gene lists read by software from the paper's tables and supplementary files (Rummagene). Names were converted to human gene symbols, whatever the organism studied; row order is not kept.

Column: pone.0305418.s005.xlsx-HEK-293_HRAS_F8-Gene
Genes (142): ADAM10, AGRN, AKR1B1, ALB, ALDH2, ANXA2, ARG1, ATP5F1A, ATP5F1B, BASP1, BAZ1B, BLMH, BSG, CALML5, CASP14, CAT, CD151, CD59, CD63, CD81, CD9, CDSN, CFL1, COX5A, CS, CSTA, CTSD, DCD, DSC1, DSG1, DSP, DYNC1I2, EDIL3, EIF3J, ENO1, EXOC1, EZR, FABP5, FLG, FLG2, GAPDH, GGCT, GNAI3, GOLGA3, GSDMA, H4C1, HMGB1, HNRNPA2B1, HNRNPA3, HRAS, HRNR, HSP90AA1, HSP90AB1, HSPA5, HSPA8, HSPB1, IDH3G, IGSF8, ITGB1, ITM2B, JUP, KLK11, KLK7, KPLCE, KRT1, KRT10, KRT14, KRT16, KRT17, KRT2, KRT27, KRT4, KRT5, KRT6A, KRT6B, KRT72, KRT77, KRT78, KRT80, KRT9, LAMA4, LAMB1, LAMC1, LGALS3BP, LMNA, LTF, LYZ, MARCKS, MARCKSL1, MFGE8, MSN, NME2, NPM1, PDCD6IP, PDIA3, PFN1, PGAM1, PGK1, PIP, PKM, PKP1, PNP, POF1B, PRDX1, PRDX2, PRSS1, PRSS3, PSMA6, PTGFRN, RAB35, RAN, RPL15, RPL17, RPL18, RPL23, RPL26, RPL27, RPL27A, RPL34, RPL6, RPS13, RPS19, RPS29, RPS3A, RPS9, S100A7, S100A8, S100A9, SBSN, SDCBP, SERPINB12, SERPINB3, SLC16A1, SLC1A5, TGM1, TGM3, TNC, TPI1, TSPAN6, TXN, VCAN, YWHAZ

Column: pone.0305418.s005.xlsx-HEK-293_HRAS_F8-Gene_1
Genes (20): ALB, ARG1, ATP5F1B, CSTA, DSC1, DSG1, DSP, EDIL3, FABP5, IGSF8, KRT1, KRT10, KRT78, LAMC1, LGALS3BP, PTGFRN, SDCBP, SERPINB12, SLC1A5, VCAN
